Paper: PMC11162407
Source: Rummagene, which extracts columns of genes from supplementary tables. Genes are given as human symbols even where the study used another organism, and not in the table's order.

Column: 12672_2024_Article_1076.nxml--Genes
Genes (6): CASP3 BCL2 MMP2 TIMP1 CASP9 MMP9
